Gene lists read by software from the paper's tables and supplementary files (Rummagene). Names were converted to human gene symbols, whatever the organism studied; row order is not kept.

Genes (295): IRS2 RAD54L NUP93 FANCL SMO IGF2 NOTCH4 BRAF NCOR1 KMT2A FLT4 CCND3 ADGRA2 SMARCA4 KDR AR PPP2R1A FBXW7 SYK MSH6 TSC2 PIK3C3 MTOR PIK3CA BRCA2 GNA11 GNAS IRF4 SOX10 FAT3 INHBA NTRK2 MCL1 BCR SUFU ERBB3 BAP1 HLA-A STAG2 RARA RPA1 RUNX1 LMO1 KEAP1 ETV1 ASXL1 BARD1 KDM6A FANCA RAD51D AMER1 CHUK ETV5 NFE2L2 MAP2K2 RPTOR IGF1 GID4 CD79A CCN6 FGF7 ARID2 EP300 EGFR MET NOTCH2 BTG1 PTPN11 NBN MAP2K4 TSC1 PAX5 FGF23 MDM2 MDM4 TGFBR2 NKX2-1 ERBB2 NTRK1 ALOX12B PNRC1 PALB2 RB1 ATRX IL7R JUN EZH2 FGF3 SMARCD1 CIC MITF CDKN2C PTEN FANCI ABL1 MYD88 DDR2 PDK1 BLM AKT2 FGF10 AXL PIK3R1 ZNF217 CBFB PIK3CG CCNE1 SPEN CD79B RAD52 FGFR2 BCORL1 CSF1R WT1 FGFR4 RET IKZF1 ATR MYCN FGF19 NOTCH1 PRKDC FGF4 PIK3R2 JAK1 NRAS RNF43 MEF2B SMAD2 CUL4A XPO1 RICTOR MAP2K1 TP53 SOX2 BCOR FGF12 TSHR KDM5C SMARCB1 CDKN2A CUL4B SH2B3 AURKB FGFR1 STAT4 CRKL HRAS NFKBIA MYC KIT GNA13 FLT3 FANCE NPM1 FGFR3 GRIN2A SETD2 PAK3 MYCL MPL CDK12 CREBBP MEN1 PRKAR1A BCL2L2 MSH2 AKT3 IDH1 ARID1A MRE11 FANCF PARP1 TNFRSF14 GATA2 BCL6 FLT1 VHL PBRM1 TOP1 TET2 PTCH1 ERBB4 CTCF CASP8 DAXX PDGFRA PRDM1 DIS3 APC NTRK3 KAT6A TENT5C FANCD2 ARAF TBX3 GATA1 CHEK1 LRP1B CCND2 FANCM ALK EPHA3 FANCC STK11 PDGFRB RAD51B TIPARP JAK2 PMS2 MED12 PAK5 FANCG SRC RAD50 FOXL2 PARP3 ATM CDK4 DNMT3A CDK8 ETV4 RAD51 XRCC3 IGF1R EPHB1 MAP3K13 SOCS1 CRLF2 PRSS8 SF3B1 CDKN1B BRCA1 KLHL6 RAF1 ERG CTNNA1 CEBPA HGF MUTYH NF1 CRBN TMPRSS2 CYP17A1 PIK3C2G RAD51C BACH1 KMT2D TNFAIP3 SPOP REL NSD1 FGF6 NOTCH3 ARFRP1 CCND1 ZNF703 PARP4 MAP3K1 CDK6 FGF14 BCL2 GATA3 EMSY GSK3B EPHA5 IDH2 CTNNB1 CDC73 IKBKE ROS1 KRAS ESR1 MLH1 DOT1L ETV6 JAK3 GNAQ BRIP1 TRRAP CBL BTK EWSR1 RUNX1T1 AURKA CARD11 SMAD4 AKT1 CDH1 PARP2 APCDD1 CDKN2B NF2 CHEK2 KDM5A
Column: DataSheet_1.xlsx-295-Gene
Caption: associated with worse PFS. The detailed hazard ratio of each characteristic is provided in **Supplementary Table 1**  Click here for additional data file

Genes (519): GID4 RAD51C BTG1 BIRC3 GREM1 MEN1 CDKN2A GNA13 CD79A PTPN11 CDK6 SOX2 FGFR2 EIF4A2 ZNRF3 AXL FOXP1 KLF4 RPA1 GPS2 MTOR TP63 AXIN2 ERG FBXW7 B2M CIC SUFU BCOR MSH3 AKT3 FGF14 CDKN1B ARAF CTCF CEBPA TET2 GATA6 EZH2 EIF1AX KEAP1 PIK3CD NOTCH2 GATA3 JUN FOXO1 ACVR1B EIF4E MCL1 RASA1 SF3B1 ARFRP1 H1-2 FGF12 FANCM KMT2D H3-4 PIK3R1 CDKN1A RAD54L ZRSR2 FGF7 JAK2 LMO1 PLK2 PRKCI PTCH1 PTPRT IL7R HGF ASXL1 ERCC1 PDK1 TNFAIP3 FGF3 RAB35 PREX2 CDKN2B PAK1 STAT5A PAK3 XPO1 IRF4 MST1R NOTCH3 FLT4 FH CTNNB1 H3C11 MYCL EPCAM VHL H3-3B GNAQ HSD3B1 ARID1B CUL4B ABL2 NRAS E2F3 COP1 RAD51D ELOC POM121L12 CHUK KIT JAK3 IDH1 MRE11 MAP3K13 IGF1R SPEN MAPK3 GALNT12 FCGR2B PRSS8 H3C14 BCL2 STAT4 TOP1 EGFR CSF1R ZFHX3 MDM2 DIS3 WRN HDAC2 CTNNA1 FANCG MEF2B TNFRSF14 EWSR1 FAS GRIN2A PTPRD NRG1 CDC73 NR4A3 KAT6A RECQL4 AR XRCC2 FANCL KDM5C PIK3CA SOX10 ESR1 INSR PIK3CG CDK4 INHA AXIN1 TSC2 AMER1 EED PRKN NPM1 ATR MYD88 MLH1 PTPRS TCF7L2 MAP2K2 FGF23 SPOP SDHAF2 GRM3 H3C12 RARA AURKB PIK3CB ICOSLG MYC MYOD1 KLHL6 ALK PIK3R2 HLA-A SMAD3 ERCC5 GSK3B MDC1 ATM MAX ROS1 FGFR1 FGF10 MSH2 FAT1 IKBKE PGR CUL3 CUL4A EP300 TIPARP IKZF1 RHEB IGF1 MLH3 TOP2A CENPA NEGR1 CARD11 RYBP FOXA1 TERT MDM4 HDAC4 HNF1B CHD2 H3C2 KDR MAP3K1 IGF2 PIM1 FANCF GLI1 LRP1B SH2B3 ZNF703 MAP3K14 H3C10 PARP2 PTK2 BCR PIK3R3 CRKL DNMT3B NEB CCND1 JAK1 BRIP1 BCL2L2 SOX9 SMO PPP6C ERBB2 STK40 LATS1 CALR PARP4 CCND2 H3C8 RAC1 CDKN1C SOCS1 NF2 KRAS INPP4B ANKRD11 POLE POLD1 PMAIP1 HDAC1 CDK8 TRAF7 STAT5B NOTCH4 FANCE TSC1 TSHR INHBA TBX3 SLIT2 TRAF2 QKI CCN6 ERCC3 XIAP TGFBR1 DNAJB1 CCND3 EPHB1 CXCR4 H3C1 CASP8 FAT3 CRBN DICER1 GATA4 ZBTB2 NUP93 ABL1 FGFR3 EPHA5 ERRFI1 SPTA1 HSP90AA1 FRS2 TET1 NKX2-1 BCL6 CHD4 RAD52 RUNX1 PDPK1 ERBB4 ASXL2 TMPRSS2 BARD1 RAD51B LATS2 XRCC3 MGA H2BC5 CHD1 KEL ADGRA2 H3C6 PARP1 CDH1 SOX17 SMAD2 PDGFRA ATRX PAK5 RNF43 BLM CD276 BAP1 FYN BRCA1 DNMT3A IFNGR1 CBL MST1 CYLD DAXX PDCD1LG2 YAP1 NBN FGFR4 BACH1 HOXB13 EMSY VEGFB ERCC4 STK11 FUBP1 PHOX2B ID3 TACC3 PAX5 PRKAR1A RAF1 BBC3 SMARCA4 BCL2L11 REL RUNX1T1 NF1 STAT3 FLCN RET ACVR1 PMS2 BCORL1 GNA11 MPL VEGFC SYK MUTYH FGF19 MED12 FGF6 SRSF2 APC PIK3C3 RPS6KB2 PPP2R1A IDH2 NCOR1 H3C7 SH2D1A INPP4A PMS1 ATF1 EPHA2 CYP17A1 MALT1 BMPR1A CCNE1 RPTOR H3C13 PALB2 RIT1 SLX4 KMT2A ARID5B NFKBIA PRKDC NTRK3 BCL10 EPHA7 PDCD1 TENT5C H3C3 EPHA3 BRD4 DDR2 FANCI TAF1 SETD2 PNRC1 SRC FANCC IRF2 TCF3 GSTM1 RICTOR AKT1 FLT3 NOTCH1 CBFB TRRAP RB1 MAPK1 NTRK2 BTK APCDD1 KMT2C EGFL7 U2AF1 RBM10 FLT1 MSH6 GATA2 AKT2 PRDM1 MET PTEN GATA1 NSD1 SNCAIP ABRAXAS1 BRCA2 H3-3A YES1 FANCD2 TNFSF11 IRS2 SDHD ERBB3 TP53 HNF1A CHEK1 NTRK1 SDHB CDKN2C RPS6KA4 NCOA3 SUZ12 KDM6A IRS1 CTLA4 AURKA PARP3 CD79B ARID2 CREBBP FGF4 ARID1A ZNF217 CRLF2 HRAS STAG2 CSF3R SMARCB1 PPP2R2A PIK3C2B SHQ1 CHEK2 SMARCD1 KDM5A ALOX12B PLCG2 H3-5 RHOA BCL2L1 MYCN MAP2K1 MITF GNAS SMAD4 BRAF MAGI2 VEGFA DCUN1D1 GABRA6 ERCC2 SDHA H3C4 TGFBR2 WT1 MAP2K4 DOT1L NTHL1 VTCN1 TMEM127 GSTT1 RAD51 CD274 PPM1D PBRM1 RANBP2 SDHC PDGFRB LYN RAD21 CDK12 RAD50 IL10 FOXL2 NKX3-1 LZTR1 DNMT1 FANCA PIK3C2G NFE2L2
Column: DataSheet_1.xlsx-520-Gene
Caption: associated with worse PFS. The detailed hazard ratio of each characteristic is provided in **Supplementary Table 1**  Click here for additional data file

Paper: PMC9847361
